Paper: PMC3123225
Gene lists read by software from the paper's tables and supplementary files (Rummagene). Names were converted to human gene symbols, whatever the organism studied; row order is not kept.

Column: 1471-2148-11-141.nxml--Locus
Caption: We primarily used published data [26-28], although some novel CLTCL**1**  Estimates of the microinversion rate (λMI) for different lociCLTCL1CLTCPCBD1HMGN2EEF2IRF2GH1ALDOBTPM1FGBTGFB2CRYAAEGR1MBMUSKMYCRHOOverallExcluding hotspotse
Genes (17): EEF2, IRF2, MUSK, HMGN2, EGR1, RHO, MYC, ALDOB, TGFB2, CLTC, FGB, PCBD1, GH1, CRYAA, TPM1, CLTCL1, MB
